Paper: PMC13786210
Gene lists read by software from the paper's tables and supplementary files (Rummagene). Names were converted to human gene symbols, whatever the organism studied; row order is not kept.

Column: v1.xml-Table_2-Gene
Genes (5): CADM2, PINK1, NGEF, MLH3, PRDM16
